Paper: PMC4408203
Gene lists read by software from the paper's tables and supplementary files (Rummagene). Names were converted to human gene symbols, whatever the organism studied; row order is not kept.

Column: NIHMS629288-supplement-Supplementary_Table_S2.txt--Table_S2
Caption: PLINK v1.07.27 The list of genes we used for enrichment analyses is provided in **Table S2**
Genes (156): ADAM10, ADAM17, ALG3, APEX1, APH1A, APH1B, APP, ASCL1, AXIN1, BCAM, BMP10, BMP7, CBL, CCN4, CCND1, CCNE1, CD44, CDC16, CDKN1A, CFD, CFLAR, CHUK, CIRSR, CNTN1, CNTN6, CSNK1A1, CTBP1, CTBP2, CTNNB1, DLL1, DLL3, DLL4, DNER, DPPA5, DTX1, DTX2, DTX3, DTX4, DVL1, DVL2, DVL3, EP300, EPHA5, ERBB2, ESPL1, EXOSC1, FGF10, FOS, FOSL1, FOXC1, FOXC2, FZD1, FZD2, FZD3, FZD4, FZD6, FZD7, GBP2, GLI1, GSK3B, HAT1, HDAC1, HES1, HES2, HES3, HES4, HES5, HES7, HEY1, HEY2, HEYL, HOXB1, HOXB2, HOXB3, HOXB4, HOXB5, HOXB6, HOXB7, HOXB8, HOXB9, HOXD3, HR, IFNG, IL17B, IL20, IL2RA, IL6ST, ISG20, JAG1, JAG2, JUN, KAT2B, KIT, KRT1, LFNG, LMO2, LRP5, MAML1, MAML2, MAML3, MAP2K7, MESP1, MESP2, MFNG, MIB1, MIB2, MMP7, MYCL, NCOR2, NCSTN, NEURL1, NEUROD4, NFKB1, NFKB2, NFKBIA, NLE1, NOTCH1, NOTCH2, NOTCH3, NOTCH4, NR4A2, NRG1, NUMB, OCA2, OVOL2, PAX5, PDPK1, POFUT1, PPARG, PSEN1, PSEN2, PSENEN, PTCRA, RBM15, RBPJ, RFNG, RUNX1, SEL1L, SGCE, SHH, SMO, SNW1, SOX2, STAT6, STIL, SUFU, TEAD1, TLE1, TLE3, TLE5, TLE6, TP63, WDR12, WNT1, WNT11, ZIC2

Column: NIHMS629288-supplement-Supplementary_Table_S2.txt--List_of_genes_used_in_pathway_analyses
Caption: PLINK v1.07.27 The list of genes we used for enrichment analyses is provided in **Table S2**
Genes (212): APC, APC2, APCDD1, AXIN1, AXIN2, BARX1, BCL9, BRD7, BTRC, CALCOCO1, CAV1, CBY1, CCDC88C, CCN4, CCND1, CCND2, CCND3, CCNY, CDK14, CELSR2, CER1, CHD8, CPZ, CRIP2, CSNK1A1, CSNK1A1L, CSNK1D, CSNK1E, CSNK1G1, CSNK1G2, CSNK1G3, CSNK2A1, CSNK2A2, CSNK2B, CTBP1, CTBP2, CTNNB1, CTNNBIP1, CTNND1, CXXC4, CYLD, DAAM1, DACT1, DISC1, DIXDC1, DKK1, DKK2, DKK3, DKK4, DVL1, DVL2, DVL3, EP300, FBXW11, FBXW2, FBXW4, FGF10, FGF4, FGF9, FOSL1, FOXL1, FOXN1, FRAT1, FRAT2, FRZB, FSHB, FZD1, FZD10, FZD2, FZD3, FZD4, FZD5, FZD6, FZD7, FZD8, FZD9, GLI3, GLUL, GRB10, GSC, GSK3A, GSK3B, HBM, HBP1, HHEX, HMGXB4, HNF1A, INVS, JUN, JUP, KLHL12, KREMEN1, KREMEN2, LATS1, LATS2, LDB1, LECT2, LEF1, LRP1, LRP5, LRP6, LRRFIP2, LZTS2, MACF1, MAP3K7, MBD2, MCC, MDFI, MDFIC, MESD, MESP1, MITF, MMP7, MYC, NHERF1, NKD1, NKD2, NKX2-5, NLK, NR2C2, NXN, PFDN5, PIAS4, PITX2, PLPP3, POR, POU5F1, PPARD, PPM1A, PPP2CA, PPP2R1A, PRKACA, PROP1, PSEN1, PTEN, PTPA, PTPRU, PYGO1, PYGO2, RARG, RHOU, RNF138, ROR2, RSPO1, RSPO2, RSPO3, RSPO4, RUNX2, RYK, SALL1, SDC1, SENP2, SFRP1, SFRP2, SFRP4, SFRP5, SIAH2, SIX3, SMAD3, SMAD4, SOST, SOSTDC1, SOX17, SOX2, SOX4, SOX7, STK11, STK3, STK4, STRN, TAX1BP3, TBL1XR1, TBXT, TCF3, TCF7, TCF7L1, TCF7L2, TFDP2, TGFB1I1, TLE1, TLE2, TLE3, TLE4, TLE5, TNIK, TSC2, UBE2B, UGP2, WIF1, WLS, WNT1, WNT10A, WNT10B, WNT11, WNT16, WNT2, WNT2B, WNT3, WNT3A, WNT4, WNT5A, WNT5B, WNT6, WNT7A, WNT7B, WNT8A, WNT8B, WNT9A, WNT9B, WWOX, ZEB2, ZRANB1

Column: NIHMS629288-supplement-Supplementary_Table_S2.txt--Unnamed_2
Caption: PLINK v1.07.27 The list of genes we used for enrichment analyses is provided in **Table S2**
Genes (131): A2M, ADAR, AKT1, AVP, BCL2L1, CAV1, CCND1, CDKN1A, CEBPB, CLCF1, CMPK1, CNR1, CNTF, CREBBP, CRIP2, CRK, CRP, CSF1R, CSF2, CSF2RB, CXCL9, DDX21, EGFR, EPO, EPOR, F2, F2R, FAS, FCER1A, FCGR1A, GATA3, GBP1, GH1, GHR, GRB2, GSTP1, HCLS1, HGS, HMGA1, HPX, IFNAR1, IFNG, IFNGR1, IFNL1, IGF1, IL10RA, IL12A, IL2, IL20, IL22, IL22RA2, IL26, IL2RA, IL3, IL31RA, IL4, IL4R, IL5, IL6, IL6R, IL6ST, INSR, IRF1, IRF9, ISG15, ISG20, JAK1, JAK2, JAK3, JUN, JUNB, KITLG, LIF, LYN, MMP3, MPL, MYC, NF2, NFKB1, NOS2, NR3C1, OAS1, OSM, PDGFRA, PIAS1, PIAS2, PIGU, PIK3CA, PIM1, PPP2CA, PPP2R1A, PRL, PRLR, PTPN1, PTPN11, PTPN6, PTPRC, SH2B1, SH2B2, SIT1, SLA2, SLC12A9, SMAD1, SMAD2, SMAD3, SMAD4, SMAD5, SOCS1, SOCS2, SOCS3, SOCS4, SOCS5, SOCS7, SP1, SPI1, SPRED1, SPRY2, SRC, STAM, STAT1, STAT2, STAT3, STAT4, STAT5A, STAT5B, STAT6, STUB1, TYK2, UROD, USF1, YY1

Column: NIHMS629288-supplement-Supplementary_Table_S2.txt--Unnamed_3
Caption: PLINK v1.07.27 The list of genes we used for enrichment analyses is provided in **Table S2**
Genes (76): BMP2, BMP4, BMP5, BMP6, BMP7, BMP8A, BMP8B, BTRC, CRIM1, CSNK1A1, CSNK1A1L, CSNK1D, CSNK1E, CSNK1G1, CSNK1G2, CSNK1G3, CTNNB1, DHH, DISP1, DISP2, DISP3, FBXW11, FGF9, FKBP8, GAS1, GLI1, GLI2, GLI3, GLI4, GREM1, GSK3B, HHAT, HHIP, IHH, KCTD11, KIF27, KIF3A, LRP2, MAPK1, NPC1, NPC1L1, PRKACA, PRKACB, PRKACG, PTCH1, PTCH2, PTCHD3, PTCHD4, RAB23, SHH, SMO, STIL, STK36, SUFU, WIF1, WNT1, WNT10A, WNT10B, WNT11, WNT16, WNT2, WNT2B, WNT3, WNT3A, WNT4, WNT5A, WNT5B, WNT6, WNT7A, WNT7B, WNT8A, WNT8B, WNT9A, WNT9B, ZIC1, ZIC2

Column: NIHMS629288-supplement-Supplementary_Table_S2.txt--Unnamed_4
Caption: PLINK v1.07.27 The list of genes we used for enrichment analyses is provided in **Table S2**
Genes (81): ADGRB1, AKT1, ANGPT1, ANGPT2, ANGPTL3, ANGPTL4, ANPEP, CCL11, CCL2, CDH5, CNMD, COL18A1, COL4A3, CXCL1, CXCL10, CXCL3, CXCL5, CXCL6, CXCL8, CXCL9, EFNA1, EFNA3, EFNB2, EGF, ENG, EPHB4, EREG, FGF1, FGF2, FGFR3, FLT1, HAND2, HGF, HIF1A, HPSE, ID1, ID3, IFNA1, IFNB1, IFNG, IGF1, IL1B, ITGAV, ITGB3, JAG1, KDR, LAMA5, LEP, MDK, MMP2, MMP9, NOTCH4, NRP1, NRP2, PDGFA, PECAM1, PF4, PGF, PLAU, PLG, PLXDC1, PROK2, PTGS1, S1PR1, SERPINF1, SPHK1, STAB1, TEK, TGFA, TGFB1, TGFB2, TGFBR1, THBS1, THBS2, TIMP2, TIMP3, TNF, TNFAIP2, TYMP, VEGFA, VEGFC

Column: NIHMS629288-supplement-Supplementary_Table_S2.txt--Unnamed_5
Caption: PLINK v1.07.27 The list of genes we used for enrichment analyses is provided in **Table S2**
Genes (1784): A4GNT, AADAT, AARS1, ABCA3, ABCB1, ABCB10, ABCB6, ABCC1, ABCC4, ABCF1, ABCF2, ABCF3, ABCG1, ABHD12, ABHD14A, ABHD4, ABLIM1, ABT1, ABTB1, ACADSB, ACAP2, ACBD3, ACER2, ACOT12, ACP7, ACTB, ACTG1, ACTN1, ACVR2A, ADAM10, ADAMTS20, ADAT2, ADCK5, ADCY10, ADCY9, ADCYAP1R1, ADH5, ADHFE1, ADK, ADPRS, ADRA1B, ADRA2B, ADRB1, ADRM1, AEBP2, AFDN, AFG3L2, AGAP1, AGGF1, AGPAT5, AGRN, AGTPBP1, AHCTF1, AHCY, AIP, AK1, AK2, AK7, AKAP1, AKAP3, AKT1, AKTIP, ALDH18A1, ALDH1L2, ALG12, ALG2, ALG5, ALG8, ALKBH4, ALKBH5, ALMS1, ALYREF, AMDHD2, AMFR, AMIGO3, AMN1, AMPD2, ANAPC1, ANKMY2, ANKRD17, ANKRD40, ANKRD49, ANKRD54, ANKS1A, ANKS3, ANKZF1, ANLN, ANO8, ANXA1, ANXA4, ANXA5, ANXA7, AP3M1, AP3S2, APBB2, APC2, APEH, APEX1, APRT, AQR, ARAP3, ARF4, ARFGAP3, ARHGAP1, ARHGAP12, ARHGAP29, ARHGAP33, ARHGAP5, ARHGEF11, ARID1A, ARID4B, ARL2, ARL3, ARL6, ARMC3, ARPC1A, ARVCF, AS3MT, ASCC1, ASCL1, ASCL3, ASF1A, ASNS, ASNSD1, ASPM, ASPSCR1, ATAD5, ATE1, ATF5, ATG10, ATG12, ATG16L1, ATP13A1, ATP5F1A, ATP5F1C, ATP5MG, ATP6V0D1, ATP6V1A, ATP6V1B2, ATP6V1E1, ATP6V1F, ATP8B3, ATP9B, ATRNL1, B3GNT3, B9D1, B9D2, BAG2, BAZ2A, BBS1, BBS2, BBS4, BBS5, BBS7, BBS9, BCL11B, BCL3, BCS1L, BEST2, BHLHE22, BLZF1, BMP7, BMPER, BMPR1B, BPIFA1, BPNT2, BRCA1, BRD3, BRD7, BRIX1, BRPF1, BSX, BTAF1, BTBD1, BTBD9, BTF3L4, BZW2, CACNA1H, CACNA2D3, CACNB2, CAD, CALM1, CALM2, CALM3, CAMK1D, CAMK2D, CAMSAP2, CAMTA2, CAND1, CANX, CAP1, CAPN1, CAPN7, CAPN8, CAPRIN1, CAPSL, CAPZB, CARMIL1, CBL, CBS, CBX2, CCDC12, CCDC149, CCDC170, CCDC39, CCDC40, CCDC42, CCDC51, CCDC57, CCDC59, CCDC6, CCDC63, CCDC77, CCDC85A, CCNC, CCND2, CCNK, CCNT1, CCT2, CCT3, CCT4, CCT5, CCT6B, CCT7, CCT8, CD63, CDA, CDC14A, CDC23, CDC37, CDC5L, CDC7, CDK11B, CDK12, CDK17, CDK18, CDK19, CDK5, CDK5R2, CDK5RAP1, CDO1, CDS1, CDT1, CDX2, CELF1, CELF4, CELSR2, CEP104, CEP290, CEP44, CEPT1, CERS1, CETN1, CFAP100, CFAP184, CFAP20, CFAP251, CFAP263, CFAP36, CFAP45, CFAP52, CFAP57, CFAP58, CFAP65, CFAP70, CFTR, CH25H, CHAF1A, CHD1, CHD9, CHDH, CHMP3, CHMP4B, CHMP7, CHORDC1, CHRM3, CHRNA7, CHSY1, CKM, CLASP1, CLCN2, CLIC1, CLINT1, CLP1, CLPTM1L, CLPX, CLSTN1, CLTA, CLTC, CMBL, CMTR2, CNDP1, CNGB1, CNOT1, CNOT2, CNOT3, CNOT6L, CNPY3, COG4, COL15A1, COL18A1, COLGALT2, COPG1, COPS4, COPS6, CORO1C, COX11, COX5B, CPA6, CPAP, CPD, CPE, CPNE5, CPSF1, CPSF4, CRAT, CRB3, CRBN, CREBBP, CRELD1, CROCC, CRYAB, CSNK1A1, CSNK1D, CSPG4, CSTF1, CSTF3, CTBS, CTDP1, CTDSP1, CTDSPL2, CTNND2, CTR9, CTSD, CTTNBP2NL, CUL1, CUL2, CUL3, CUTA, CUTC, CUX2, CWC25, CWC27, CWF19L2, CYB561D2, CYB5D1, CYB5D2, CYFIP1, CYP26A1, CYP51A1, CYRIA, CYS1, CYTH2, CYTH3, DAAM1, DAB2IP, DACH1, DAPK1, DARS1, DARS2, DBH, DBR1, DBT, DCAF13, DCAF7, DCC, DCPS, DCST2, DCTD, DCTN1, DCTN5, DCUN1D3, DCXR, DDAH1, DDB1, DDC, DDHD1, DDO, DDR2, DDX10, DDX47, DDX55, DECR1, DEF8, DENND1A, DENND4C, DGKE, DGKH, DGKQ, DGKZ, DHDH, DHFR, DHH, DHX34, DHX38, DHX9, DIAPH1, DIP2B, DIS3, DLAT, DMRTA2, DNAAF1, DNAAF11, DNAAF19, DNAAF4, DNAAF5, DNAH11, DNAH5, DNAH7, DNAH8, DNAH9, DNAI1, DNAI2, DNAI3, DNAI4, DNAI7, DNAJA1, DNAJA3, DNAJB14, DNAJB6, DNAJC12, DNAJC13, DNAJC14, DNAJC27, DNAJC3, DNAJC5, DNAJC8, DNAL1, DNAL4, DNALI1, DNM1, DNM1L, DOCK2, DOHH, DPH2, DPH6, DRC2, DRC3, DRC4, DRC5, DRC7, DRC9, DRG1, DST, DTL, DTWD1, DUS1L, DUS4L, DUSP11, DUSP12, DUSP14, DUSP8, DVL3, DXO, DYDC2, DYM, DYNC1LI2, DYNC2H1, DYNC2I1, DYNC2I2, DYNC2LI1, DYNLL1, DYNLL2, DYNLRB1, DYNLRB2, DYNLT1, DYNLT2, DYRK1A, DYSF, EAF2, EARS2, EBNA1BP2, ECHS1, ECI2, ECT2, EDEM1, EDF1, EEA1, EEF1A2, EEF1B2, EEF2, EEF2K, EEFSEC, EFCAB5, EFHB, EFHC1, EFHD2, EGLN3, EHBP1, EHF, EIF2B1, EIF2B2, EIF2B3, EIF2B4, EIF2S1, EIF3B, EIF3F, EIF3H, EIF3I, EIF3L, EIF4A2, EIF4A3, EIF4E, EIF4G2, EIF4G3, EIF4H, EIF5, EIF6, ELMOD3, ELOF1, ELOVL6, ELP1, EMX2, ENAH, ENDOG, ENO2, EPN2, EPYC, ERCC3, ERCC4, ERCC5, ERGIC1, ERI1, ERN1, ERO1A, ERP29, ERP44, ESPL1, ESPN, ESR1, ESRP1, ESYT1, ETF1, ETFA, ETNPPL, ETV5, EVX2, EXOC2, EXOC6, EXOC7, EXOSC10, EXOSC2, EXT1, EYA2, EZR, FADS3, FAHD1, FAIM, FAN1, FARSA, FBF1, FBN2, FBXL13, FBXL2, FBXO11, FBXO21, FBXO3, FBXO45, FBXO6, FBXW7, FCF1, FDXR, FEM1C, FEZ2, FGFR1, FHL2, FIBCD1, FIGNL1, FKBP1A, FKBP9, FLCN, FLVCR2, FMO5, FNDC3A, FNIP1, FNTB, FOXG1, FOXJ1, FOXO3, FRG1, FRMD4B, FSHR, FTSJ3, FUBP1, FUCA2, FUZ, G3BP2, GABBR1, GABRB1, GALNT1, GALNT11, GALR2, GAPVD1, GART, GAS2L1, GATD1, GBA1, GBE1, GBF1, GCAT, GCC2, GCDH, GCLC, GCLM, GCN1, GCSH, GDA, GDF1, GDF11, GDF5, GFER, GFM2, GGT1, GHR, GK5, GLCE, GLDN, GLG1, GLI2, GLI3, GLUD1, GLUL, GMDS, GMFG, GMPPA, GMPS, GNAI2, GNAQ, GNAS, GNRHR, GNS, GOSR1, GPAM, GPATCH1, GPATCH3, GPD2, GPR158, GPSM1, GRB2, GREM2, GRHL1, GRK2, GSK3B, GSPT1, GSR, GSS, GSTA3, GSTP1, GTF2A1, GTF2H4, GTF3C1, GTPBP1, GTPBP4, GUCY1B1, GUF1, GUK1, H2AC20, H2AC21, H2AZ1, H2BC11, H2BC13, H2BC15, H4C1, H4C11, H4C12, H4C14, H4C16, H4C2, H4C3, H4C4, H4C6, H4C8, H4C9, HACL1, HACL2, HAGH, HAL, HARS1, HASPIN, HBS1L, HDAC11, HDHD2, HDLBP, HEATR5A, HECW1, HELQ, HERC3, HEXB, HEXD, HHAT, HIVEP3, HMBOX1, HMX3, HNF1B, HOMER2, HPD, HPGDS, HPS5, HS2ST1, HS3ST1, HSD17B12, HSD17B13, HSD17B4, HSDL1, HSP90AA1, HSP90B1, HSPA13, HSPA4L, HSPA9, HSPB1, HSPG2, HYDIN, ICA1, IDO2, IER3IP1, IFT122, IFT140, IFT172, IFT20, IFT22, IFT27, IFT38, IFT52, IFT54, IFT56, IFT57, IFT70A, IFT74, IFT80, IFT81, IFT88, IGF1R, IGFBP7, IK, IL13, ILF2, ILK, IMP3, IMPA1, IMPACT, IMPDH1, INPP4A, INPP5A, INPP5F, INSL6, INSM2, INTS1, INTS6, INTS7, INTS9, INTU, INVS, IQCE, IQCH, IQGAP1, IQUB, ISCA2, ISL2, ISOC1, ISYNA1, ITSN1, JAGN1, KAT2A, KAT5, KCNA6, KCND2, KCNH2, KCNH5, KCNJ1, KCNJ12, KCNK12, KCNK3, KCNMA1, KCNQ5, KCNT1, KCTD16, KCTD5, KDELR1, KDM1A, KDM1B, KDM2B, KDM3A, KDM5B, KDM8, KIDINS220, KIF11, KIF15, KIF16B, KIF17, KIF1B, KIF20A, KIF21A, KIF26B, KIF27, KIF2A, KIF3A, KIF3B, KIF6, KIF9, KIFAP3, KIFC3, KIRREL3, KLC2, KLC4, KMT5C, KPNA6, KPNB1, KRAS, KRI1, KSR2, KYNU, L2HGDH, LACTB, LAMA5, LAMC1, LAMC3, LARGE2, LATS2, LBP, LBR, LDB1, LECT2, LGALS3, LGALS7, LGMN, LHX1, LHX6, LHX9, LIG1, LIME1, LIN54, LIN7C, LIPF, LITAF, LMAN1, LMBR1, LMBRD2, LMF2, LMX1B, LONP1, LONP2, LOXHD1, LPIN1, LRCH3, LRGUK, LRPAP1, LRRC15, LRRC23, LRRC34, LRRC56, LRRC57, LRRC58, LRRC59, LRRC8A, LRRCC1, LRRK1, LRTOMT, LSM2, LUC7L, LZIC, LZTFL1, MAB21L1, MACO1, MAD2L1, MAD2L1BP, MADD, MAF1, MAK, MAN1A2, MAN2C1, MANBA, MANEAL, MAP2K1, MAP3K12, MAP4K5, MAPK1, MAPK10, MAPK14, MAPK15, MAPRE2, MAT2A, MBD4, MBLAC1, MBOAT7, MCM10, MCM3AP, MCM5, MCM6, MCRS1, MDH1B, MECR, MED13, MED18, MED23, MED31, MED6, MEGF10, MEIG1, MEIS1, MELK, METAP2, METTL25B, METTL6, METTL9, MEX3C, MICU2, MIF, MINDY4, MINK1, MIPEP, MITD1, MITF, MKKS, MKNK1, MKS1, MLF1, MLF2, MLH1, MLLT6, MMAB, MMP17, MNS1, MOB3A, MOCS2, MOGAT2, MOGS, MORN1, MORN2, MORN3, MORN4, MPDU1, MPHOSPH10, MPND, MPP4, MPPE1, MPPED1, MRC1, MRM2, MRPL10, MRPL18, MRPL24, MRPL3, MRPL30, MRPL38, MRPL4, MRPL49, MRPL54, MRPS10, MRPS18B, MRPS22, MRPS23, MRPS9, MSH4, MSI2, MSRB3, MST1R, MTHFR, MTHFS, MTMR3, MTRR, MTX1, MUS81, MXI1, MYCBPAP, MYEF2, MYH10, MYH9, MYL6B, MYO1D, MYO5A, MYO6, MYO7A, MYT1, NAA40, NAA50, NAAA, NAALAD2, NAMPT, NAP1L1, NAPB, NAPEPLD, NAPG, NARS2, NATD1, NBEA, NBN, NCAPD2, NCBP2, NCEH1, NCK2, NCKAP1, NCS1, NDST4, NDUFA5, NDUFA6, NDUFB7, NEDD8, NEK1, NEK10, NEK7, NEK8, NEUROD1, NFX1, NFYC, NHERF1, NIFK, NIPSNAP3A, NKD1, NKIRAS1, NKX2-2, NKX6-1, NLK, NME5, NME7, NMUR2, NNT, NOC3L, NOP16, NOS1AP, NPAS4, NPEPL1, NPEPPS, NPHP1, NPHP4, NPR2, NR1D1, NR2C2, NR2E1, NR2E3, NR2F2, NR5A2, NR6A1, NRBP1, NSD1, NUBP1, NUCB2, NUDC, NUDT1, NUDT12, NUDT14, NUDT19, NUDT5, NUDT9, NUMBL, NUP107, NUP155, NUP160, NUP35, NUP50, NUP58, NUTF2, NVL, NXN, OCA2, ODAD1, ODAD2, ODAD3, ODAD4, ODF2, OGA, OLA1, ONECUT1, ORAI1, ORC1, ORC2, ORC4, ORC5, OSGEPL1, OTUB1, OTUD6B, OTUD7B, OVCH2, P4HB, PACRG, PACS1, PACSIN2, PAF1, PAICS, PAM, PAN2, PAPOLA, PAQR8, PARD6A, PARD6G, PARL, PARVB, PATL1, PAX6, PAX9, PAXIP1, PBRM1, PCBD1, PCID2, PCIF1, PCK2, PCM1, PCMT1, PCNT, PCSK9, PDCD11, PDCD6, PDE10A, PDE1A, PDE1B, PDE1C, PDE4D, PDE4DIP, PDE8B, PDHB, PDIA3, PDIA6, PDSS1, PDXK, PEBP1, PELI1, PELO, PEX1, PFAS, PFDN2, PFDN6, PGD, PGK2, PGLS, PGM2, PGM3, PGR, PHF14, PHF3, PHKG2, PHYHD1, PHYHIPL, PICALM, PIEZO1, PIGC, PIGG, PIGN, PIGO, PIGQ, PIH1D1, PIK3CA, PIP4P2, PIP5K1B, PIPOX, PITPNB, PITRM1, PKD1, PKD1L3, PKD2, PKD2L1, PKHD1, PKHD1L1, PLA2G2E, PLA2G2F, PLCE1, PLCG1, PLCXD2, PLD3, PLEKHB1, PLEKHG5, PLPBP, PMM1, PNKP, PNPLA2, PNPLA8, PNPO, POC1A, POFUT1, POGLUT2, POGLUT3, POLA2, POLD2, POLE, POLE4, POLG, POLH, POLK, POLL, POLR1A, POLR2A, POLR2C, POLR2J, POLR3B, POLR3E, POLR3H, POSTN, POU4F3, PPA1, PPAT, PPEF2, PPFIA1, PPIE, PPIF, PPIL2, PPIL4, PPIL6, PPM1D, PPM1E, PPM1G, PPM1H, PPP1CC, PPP1R11, PPP1R36, PPP1R7, PPP2CB, PPP2R1A, PPP2R2D, PPP3R1, PPT1, PRB1, PRDM16, PRDX1, PRDX2, PRDX5, PRICKLE2, PRIM2, PRKAG2, PRKAR1B, PRKG2, PRMT1, PRODH, PROM1, PRPF18, PRPF19, PRPF38A, PRPF38B, PRPF39, PRPF4, PRPSAP2, PRRC1, PRSS12, PSAP, PSD, PSKH1, PSMA3, PSMA5, PSMA6, PSMB4, PSMB6, PSMC2, PSMC4, PSMD2, PSMD6, PSMD9, PSPH, PTCD3, PTPDC1, PTPRD, PTPRN, PUS3, PUS7, PWP2, PXDN, PYCR3, PYROXD1, QRSL1, QTRT1, QTRT2, RAB11A, RAB11FIP4, RAB21, RAB23, RAB27A, RAB2A, RAB33B, RAB3C, RAB3GAP2, RAB4A, RAB5A, RABEP1, RABGAP1L, RABGGTB, RABL2A, RACK1, RAD1, RAD17, RAD54L, RALA, RALGAPA1, RALGDS, RAN, RANBP9, RANGAP1, RAPGEF2, RARS1, RARS2, RASD1, RASEF, RASGRP1, RASSF8, RAX, RBBP5, RBBP9, RBM26, RBM39, RBM45, RBM5, RBM8A, RBMS1, RBSN, RCAN3, RCCD1, RDH14, REEP5, RER1, REXO1, REXO4, RFX1, RFX2, RFX3, RGS20, RHCG, RHOT2, RIBC2, RIDA, RIOX2, RNF126, RNF146, RNF170, RNF32, RNF8, RNGTT, RO60, ROBO2, ROPN1L, RP1, RPAP2, RPGRIP1, RPH3A, RPIA, RPL10A, RPL12, RPL14, RPL17, RPL18A, RPL3, RPL31, RPL35A, RPL36AL, RPL4, RPL7, RPP30, RPS10, RPS13, RPS14, RPS15, RPS18, RPS19, RPS24, RPS26, RPS27, RPS27A, RPS3, RPS5, RPS6KB1, RPS6KC1, RPS7, RPS9, RRM1, RRM2, RRN3, RRP36, RSAD2, RSL24D1, RSPH1, RSPH14, RSPH4A, RTKN2, RUVBL1, RUVBL2, RYK, RYR1, S100A11, SAC3D1, SAE1, SALL3, SART1, SART3, SASS6, SBF1, SBNO1, SBNO2, SCARA5, SCFD1, SCG5, SCRT1, SCYL1, SDHAF3, SDR9C7, SEC11A, SEC14L2, SEC16A, SEC22B, SEC24C, SEC61A2, SEC62, SELENBP1, SENP6, SENP8, SEPHS1, SERPINI1, SESN3, SETD3, SF1, SF3B1, SGF29, SGPL1, SH3BGRL2, SH3BP5, SH3D19, SH3YL1, SHANK3, SIDT2, SIRT1, SIX1, SIX3, SKP1, SLBP, SLC12A8, SLC12A9, SLC13A5, SLC16A13, SLC17A6, SLC20A1, SLC24A1, SLC25A10, SLC25A15, SLC25A3, SLC25A32, SLC25A44, SLC25A45, SLC26A11, SLC26A5, SLC30A1, SLC30A6, SLC31A1, SLC33A1, SLC35B2, SLC35B4, SLC35C1, SLC35F4, SLC35G1, SLC35H1, SLC36A2, SLC38A7, SLC4A1AP, SLC4A8, SLC67A1, SLC6A2, SLC71A1, SLC8B1, SLC9A8, SLK, SLU7, SMAD4, SMARCA2, SMARCA5, SMARCAD1, SMARCB1, SMARCE1, SMC2, SMC3, SMN1, SMO, SMPD1, SMPD2, SMU1, SMYD1, SNAP25, SNAP29, SNAPC1, SNIP1, SNRK, SNRPD2, SNTG2, SNX13, SNX17, SNX2, SOD1, SOX11, SP9, SPA17, SPAG1, SPAG16, SPAG17, SPAG6, SPATA17, SPATA4, SPEF1, SPEG, SPR, SPSB4, SPTLC1, SRBD1, SRD5A1, SREBF1, SRF, SRI, SRM, SRP14, SRP68, SRRM1, SRRT, SRXN1, SSNA1, SSRP1, ST13, ST7, STAR, STARD10, STARD3, STAT6, STAU2, STIP1, STK11, STK3, STK32B, STOM, STOML1, STOML2, STOML3, STX18, STXBP1, STXBP5L, STYXL1, SUGT1, SULF2, SUMO1, SUPT5H, SUPV3L1, SV2C, SVEP1, SYDE1, SYMPK, SYVN1, TAB1, TACO1, TAF2, TAF5, TAF7, TAF8, TAF9, TARDBP, TARS1, TATDN2, TBC1D15, TBC1D19, TBC1D2, TBC1D20, TBC1D23, TBC1D31, TBCA, TBCB, TBCD, TBCE, TBL2, TBP, TBX2, TBXT, TCERG1, TCF7L2, TCP1, TDO2, TDP1, TEAD3, TEK, TEKT1, TEKT2, TEKT3, TEKT4, TENT2, TEX2, TEX9, TFDP1, TG, THOC1, THOC5, THOP1, TIAL1, TIE1, TIMM9, TINAGL1, TLK2, TLR3, TM9SF3, TMBIM1, TMBIM4, TMC3, TMED4, TMEM115, TMEM131, TMEM134, TMEM138, TMEM145, TMEM151B, TMEM17, TMEM33, TMEM38A, TMEM45B, TMEM53, TMEM65, TMEM67, TMEM98, TMOD1, TMPRSS11D, TMTC2, TMTC4, TMUB1, TNNT3, TNPO3, TNRC6C, TOM1, TOP2B, TRAF4, TRAF5, TRAF6, TRAM1L1, TRAPPC3, TRAPPC5, TRAPPC6B, TRIM2, TRIO, TRIP4, TRIT1, TRMT1, TRMT11, TRMT2A, TRMU, TRNT1, TRPA1, TRPT1, TRPV6, TRRAP, TSC1, TSC22D2, TSC22D4, TSFM, TSG101, TSGA10, TSLIG1, TSNAXIP1, TSPO, TTC1, TTC12, TTC14, TTC21A, TTC27, TTC4, TTC5, TTC7B, TTC8, TTLL1, TTLL3, TTLL6, TUB, TUBA1B, TUBA8, TUBB2A, TUBB2B, TUBB4A, TUBB4B, TUBGCP5, TUFM, TUSC3, TUT7, TWF1, TXLNA, TXNDC9, TXNL1, TYMS, U2AF1, UBA52, UBB, UBC, UBE2E1, UBE2F, UBE2G1, UBE2J1, UBE2K, UBE2L3, UBE2V1, UBE2W, UBE3B, UBQLN1, UBR4, UBTD2, UBXN11, UCHL3, UFD1, UGCG, UGDH, UGP2, UGT1A1, UGT1A10, UGT1A9, UNC119B, UNC13B, UNC5B, UNC80, UQCRC2, UQCRFS1, URM1, UROC1, USO1, USP14, USP19, USP20, USP25, USP29, USP3, USP33, USP4, USP46, USP5, UTP20, UXS1, VANGL2, VAV3, VAX1, VCP, VHL, VMA12, VPS16, VPS18, VPS33A, VPS35, VPS36, VPS41, VPS50, VWA5A, VWF, WAPL, WASF2, WDR11, WDR19, WDR26, WDR3, WDR31, WDR35, WDR4, WDR48, WDR53, WDR6, WDR7, WDR70, WDR74, WDR82, WNK1, WNT16, WNT5B, WWTR1, XBP1, XPO1, XPO7, XRN2, XYLB, YARS2, YBX1, YBX3, YIF1A, YME1L1, YPEL1, YPEL2, YRDC, YWHAE, ZC3H4, ZCCHC9, ZDHHC16, ZDHHC20, ZDHHC24, ZDHHC8, ZFAND2A, ZFHX4, ZFPL1, ZFYVE16, ZGPAT, ZIC1, ZMYND10, ZNF142, ZNF207, ZNF474, ZNF688, ZNF830, ZPR1, ZW10

Column: NIHMS629288-supplement-Supplementary_Table_S2.txt--Unnamed_6
Caption: PLINK v1.07.27 The list of genes we used for enrichment analyses is provided in **Table S2**
Genes (82): AHNAK, AKT1, BMP1, BMP2, BMP7, CALD1, CAMK2N1, CAV2, CCN2, CDH1, COL1A2, COL3A1, COL5A2, CTNNB1, DSC2, DSP, EGFR, ERBB3, ESR1, F11R, FGFBP1, FN1, FOXC2, FZD7, GEMIN2, GNG11, GSK3B, HIF1A, IGFBP4, IL1RN, ILK, ITGA5, ITGAV, ITGB1, JAG1, KRT14, KRT19, KRT7, MITF, MMP2, MMP3, MMP9, NODAL, NOTCH1, NUDT13, OCLN, PDGFRB, PLEK2, PPP3R1, PTK2, PTP4A1, RAC1, RGS2, SCAF11, SERPINE1, SMAD2, SMAD4, SNAI1, SNAI2, SNAI3, SOX10, SOX9, SPARC, SPP1, STAT3, STEAP1, TCF4, TFPI2, TGFB1, TGFB2, TGFB3, TMEM132A, TSPAN13, TWIST1, VCAN, VIM, VPS13A, WNT11, WNT5A, WNT5B, ZEB1, ZEB2

Column: NIHMS629288-supplement-Supplementary_Table_S2.txt--Unnamed_7
Caption: PLINK v1.07.27 The list of genes we used for enrichment analyses is provided in **Table S2**
Genes (255): ACP6, ACTA2, ACTC1, ACVR1, ACVR2B, AKAP9, ANKRD1, APOBEC2, ARL13B, ASXL2, ATE1, ATP1A2, ATP4A, ATP4B, BBS1, BBS10, BBS12, BBS2, BBS4, BBS5, BBS7, BBS9, BCL11A, BCL6, BCL9, BICC1, BMP4, BMP7, BMPR1A, BMPR1B, BMPR2, BUB1B, CCDC39, CCDC40, CCT4, CDH2, CER1, CFC1, CHD1L, CHRAC1, CHRD, CIMAP3, CITED2, CLDN7, CLUL1, CREBBP, CRELD1, CRHBP, CRIPTO, CRX, CSRP1, CTNNA3, DAND5, DHCR7, DLL1, DMRT2, DNAAF11, DNAH2, DNAH5, DNAI1, DNAI2, DOLK, DPPA4, DVL1, DVL2, DZIP1, EED, EHMT1, ELN, EP300, ESCO2, EVC, EVC2, EZH1, FBN1, FBN2, FGF8, FGFR1, FMO5, FOXA2, FOXC1, FOXH1, FOXJ1, FOXL2, FTO, GADL1, GALNT11, GATA4, GATA5, GATA6, GDF1, GJA1, GJA5, GJA8, GJA9, GPR161, GPRC6A, GSK3B, HAND1, HAND2, HES1, HES4, HEY2, HOXA1, ID2, IER2, IFT122, IFT172, IFT20, IFT57, IFT70A, IFT88, IGFBP4, IGFBP5, IHH, INAVA, INVS, IPPK, ISL1, JAG1, JAZF1, KCNE1, KCNJ2, KCNQ1, KIF3A, KIF3B, KIF3C, KIFAP3, KLF13, LBR, LEFTY1, LEFTY2, LEMD3, LLPH, LPIN1, LRP2, MARK2, MAX, MED13L, MEF2A, MEF2C, MGAT1, MGP, MKKS, MKS1, MNDA, MSX1, MSX2, MYH10, MYH11, MYH6, NEK2, NF1, NFATC1, NFATC3, NFATC4, NIPBL, NKD1, NKX2-5, NKX2-6, NKX3-2, NME8, NODAL, NOTCH1, NOTCH2, NOTCH3, NOTCH4, NOTO, NPHP3, NPPA, NSD1, NUMBL, NUP188, OSR1, PAPOLG, PCMTD2, PCNT, PCSK5, PEX1, PEX13, PHYHD1, PITX2, PKD1L1, PKD2, PLAGL1, PPM1K, PPP3CA, PRKAB2, PROX1, PTCH1, PTCH2, PTPN11, RAB10, RAB23, RAI1, RAPGEF5, REL, RFX2, RFX3, ROCK2, ROR2, RPGRIP1L, RTTN, RUNX2, S100Z, SALL1, SALL4, SANBR, SDC2, SEMA3E, SESN1, SHH, SHOC2, SLC2A10, SMAD2, SMAD5, SMARCD3, SMO, SNAI1, SOS1, SOX17, SRF, STIL, SUFU, SUPT3H, TBX1, TBX20, TBX3, TBX5, TCF21, TFAP2B, TGFBR2, TLL1, TMBIM4, TNFRSF21, TSC1, TSEN15, TTC21B, TWIST1, UBR1, USP34, VANGL2, VEGFA, VEGFC, VIT, WNT3A, XPO1, ZEB2, ZFPM1, ZNF480, ZNF528, ZNF534, ZNF610, ZNF638, ZNHIT3
